Paper: PMC12267437
Gene lists read by software from the paper's tables and supplementary files (Rummagene). Names were converted to human gene symbols, whatever the organism studied; row order is not kept.

Column: 41467_2025_61734_MOESM4_ESM.xlsx-Data_S1-Unnamed_1
Genes (8): FOXE1 GADD45G IRF6 KRT18 MAFB TFAP2A THADA TP63

Column: 41467_2025_61734_MOESM4_ESM.xlsx-Data_S9-Supplementary_Data_9_MPRA-nominated_SNPs_filtered_on_active_elements; 41467_2025_61734_MOESM4_ESM.xlsx-Data_S12-Supplementary_Data_12_Comparison_of_direction-of-effect_between_MPRA_and_luciferase_assays_in_GMSM-K
Genes (5): FOXE1 IRF6 MAFB TFAP2A TP63

Column: 41467_2025_61734_MOESM4_ESM.xlsx-Data_S11-Supplementary_Data_11_Comparison_at_significance_level_between_MPRA_and_luciferase_assays_in_GMSM-K_and_HEKn
Genes (7): FOXE1 GADD45G IRF6 MAFB TFAP2A THADA TP63

Column: 41467_2025_61734_MOESM4_ESM.xlsx-Data_S15-Unnamed_2
Genes (17): FOXA1 FOXB1 FOXC1 FOXC2 FOXD1 FOXD2 FOXE1 FOXI1 FOXK2 FOXL1 FOXO3 FOXO4 FOXO6 FOXP1 FOXP2 FOXP3 POU5F1B

Column: 41467_2025_61734_MOESM4_ESM.xlsx-Data_S17-Unnamed_2
Genes (12): ELK3 ELK4 ERG ETS1 ETS2 ETV2 ETV4 FEV FLI1 NFKB2 SPDEF ZNF454

Column: 41467_2025_61734_MOESM4_ESM.xlsx-Data_S27-Supplementary_Data_27_Primers_used_for_qRT-PCR
Genes (8): ACTB CDH1 ETS2 FOXE1 GAPDH HPRT1 IRF6 UBC
